Paper: PMC10729563
Gene lists read by software from the paper's tables and supplementary files (Rummagene). Names were converted to human gene symbols, whatever the organism studied; row order is not kept.

Column: 40478_2023_1684_MOESM3_ESM.xlsx-Supplementary_Table_1-Supplementary_Table_1_List_of_primers_for_qPCR
Caption: Green Master Mix assays (Applied Biosystems). The primer sequences are listed in Additional file **3**  Additional file 3. List of primers for qPCR
Genes (7): ACSL4 ACTB LPL MT-ND1 RAB22A SERINC3 TRPM1

Column: 40478_2023_1684_MOESM4_ESM.xlsx-Supplementary_Table_2-Unnamed_1
Caption: sequenced parental MB cells and corresponding miR-211-overexpressing cells. miR-211 overexpression downregulated 1,736 transcripts in D**4**  Additional file 4. List of target genes of miR-211 in downregulated genes from RNA-seq
Genes (204): ACBD7 ACSL4 AFAP1 ALPL ALS2 AMMECR1L ANKMY2 ANKRD13A ANKRD13C AP1S2 ARCN1 ARHGAP29 ARL4C ARMCX2 ARPC1B ATP2B1 ATP5F1E B3GNT5 BCL2L2 BIN1 BIRC2 BPGM C14orf132 C1QL3 C2orf76 C4orf46 CAMK2D CCND2 CCNT2 CCP110 CDADC1 CDC25B CDK6 CEP19 CHCHD5 CHD5 CHN2 CHP1 CHST9 CLIP4 CLMP COL5A3 CORO1C CTNNBIP1 CYP27A1 DCUN1D3 DEGS1 DMRTA2 DNAJB5 DPYSL3 DRAP1 DUSP14 DUSP4 EAF1 EBF2 EDEM1 EFNB1 EGR1 ELAVL3 ERF ERV3-1 ETV3 EVC2 EXOC4 EZR FAM168B FJX1 FLRT2 FNIP1 FRS2 GCNT2 GDNF GMPS GPN1 GREM1 HHAT HHEX HINT2 HMX1 HOXD4 HS6ST3 HSPH1 IFI44 IL11 IL1B IL23A IL6ST INTS2 ISM1 JAK2 JRKL KCTD1 KHDRBS3 KLF11 KLF12 KMT5A LANCL1 LEPROT LRRC57 LRRC8D MAFG MAP1LC3B MAPRE2 MARCHF1 MCU MDM2 MFSD6 MME MMGT1 MMP9 MRPS34 MTMR6 MYCT1 NAA40 NAPG NBEA NCOA7 NDRG3 NEUROG1 NEUROG2 NFE2L3 NR4A2 NRBF2 NSG1 NSMF NUAK1 NXPH4 PALM2AKAP2 PHF20 PIK3CB PLAG1 PLD6 POU2F2 POU3F2 PPCS PRDM1 PRDM8 PRKAB2 PRRX1 PRSS38 PRXL2C PTX3 RAB22A RCAN3 RHOBTB1 RHOBTB3 RHOT1 RNF150 RUNX2 SAMD1 SCGN SEC61A2 SELENOT SERINC3 SERP1 SF3B1 SHC1 SIRT1 SLC16A6 SLC19A2 SLC25A24 SLC37A3 SLC38A7 SLC43A1 SLC4A1AP SMC6 SMOC1 SPARC SPIN1 SPRED1 SRP19 SSR3 STX12 TAF5 TBX3 TGFBR2 TLX2 TMBIM1 TMEM127 TMEM156 TMEM237 TMEM87B TPRG1L TPT1 TRPM1 TSLIG1 TXNIP TXNRD1 UFD1 UFM1 UNG UQCC1 USP28 VGLL3 VHL YARS1 ZCCHC24 ZFP91 ZNF48 ZNF521 ZNF578 ZNF747 ZNF765 ZSWIM3
